Gene lists read by software from the paper's tables and supplementary files (Rummagene). Names were converted to human gene symbols, whatever the organism studied; row order is not kept.

Genes (11): TGFB1, COL1A1, PDGFD, FN1, DLL4, ADAM15, CXCL12, JAG1, SERPINE2, A2M, RTN4
Column: 41467_2023_43629_MOESM5_ESM.xlsx-Figure_4-Unnamed_4
Caption: cell in the four single-slice benchmarking datasets (Dataset 1-4) at different simulated capture rates. **Source data**  Source Data

Genes (11): TGFBR3, NOTCH2, ITGA9, ACKR3, ITGA8, LINGO1, DDR2, NOTCH3, PDGFRB, NOTCH4, LRP1
Column: 41467_2023_43629_MOESM5_ESM.xlsx-Figure_4-Unnamed_7
Caption: cell in the four single-slice benchmarking datasets (Dataset 1-4) at different simulated capture rates. **Source data**  Source Data

Genes (22): SLC4A4, KCNMA1, FGF14, MOBP, SYNE1, CNTN4, SLC1A3, ITPR1, MAG, GABRB1, GRIA1, EML5, EDIL3, NRXN1, GRID2, PLP1, KCND2, APOE, TENM1, GRIK2, MBP, ADGRL3
Column: 41467_2023_43629_MOESM5_ESM.xlsx-Figure_5-Unnamed_2; 41467_2023_43629_MOESM5_ESM.xlsx-Figure_5-Unnamed_7
Caption: cell in the four single-slice benchmarking datasets (Dataset 1-4) at different simulated capture rates. **Source data**  Source Data

Genes (113): SST, B4GALNT2, CSPG4, RGS6, MUC20, SATB2, COL15A1, BLNK, CHN2, CD24, TCAP, GRM1, NDST4, CDH13, PVALB, RXFP2, C1QTNF7, UNC5D, SP8, CCNB1, RELN, TBC1D4, SHISA9, PROKR2, CHAT, CLRN1, PXDC1, RERG, NNMT, LHX6, THBS2, PCDH8, NXPH2, LYPD1, ADRA1B, UST, VTN, GAD1, FNDC7, FOSB, VWC2, CRHR2, CPLX3, NKAIN3, MYH14, SOX6, CCDC3, NR4A2, POU3F3, CDCA7, SLC17A8, FLT1, SULF2, ENPP6, PLCH1, COL25A1, NPSR1, LSP1, C1QL3, NOS1, PARM1, TENM3, CAMK2D, TAFA2, SYNDIG1, CUX2, TOX, PDLIM5, SNCG, TAC1, EGLN3, LTF, SLC30A3, VIPR2, LRATD2, CDH12, SLC17A7, WIPF3, LYZL4, IGFBP5, BCL11B, NR4A1, CALB1, CLDN5, DNASE1L3, BMPR1B, ROR1, RXFP1, MRC1, PTPRT, BDNF, TNFAIP6, LUZP2, NR2F2, DMKN, PROK2, RGS5, PRSS12, RSPO1, B4GALNT3, RORB, ELFN1, MRGPRX2, HPSE, AQP4, ADAM2, CALB2, BGN, FOXP2, PTPRK, BRINP3, SOX10, PLCXD3
Column: 41467_2023_43629_MOESM5_ESM.xlsx-Figure_S63-Unnamed_1
Caption: cell in the four single-slice benchmarking datasets (Dataset 1-4) at different simulated capture rates. **Source data**  Source Data

Paper: PMC10687049
